Source: Rummagene, which extracts columns of genes from supplementary tables. Genes are given as human symbols even where the study used another organism, and not in the table's order.

Genes (11): CYP11A1, CYP17A1, ENO1, HIF1A, HPRT1, INHA, LDHA, LIF, MIF, PKM, RPL22
Column: hoae028_supplementary_table_st1.docx-1-Gene_name

Genes (5): HPRT1, RPL22, RPLP0, RPLP2, UBC
Column: hoae028_supplementary_table_st1.docx-5-Gene_name

Paper: PMC11128059
